Gene lists read by software from the paper's tables and supplementary files (Rummagene). Names were converted to human gene symbols, whatever the organism studied; row order is not kept.

Genes (15): DBR1 GTF3A IFNAR1 IKBKG IRF3 RIPK3 STAT1 STAT2 TBK1 TICAM1 TLR3 TMEFF1 TRAF3 TYK2 UNC93B1
Column: v1.xml-Table_1-Gene

Paper: PMC11822754
